Gene lists read by software from the paper's tables and supplementary files (Rummagene). Names were converted to human gene symbols, whatever the organism studied; row order is not kept.

Genes (5): OAZ1 DUSP5 H3-3A SAT1 S100P
Column: v1.xml-Table_3-Salivary_mRNAs

Paper: PMC3864601
